Paper: PMC13755586
Source: Rummagene, which extracts columns of genes from supplementary tables. Genes are given as human symbols even where the study used another organism, and not in the table's order.

Column: mmc4.xlsx-Data_S3-Unnamed_1
Genes (361): A1BG A2M A2ML1 ABCA1 ACTA2 ACTB ACTN4 AHCY AHNAK AHSG ALAD ALB ALDH7A1 ALDH9A1 ALDOA ALOX12B ALOXE3 AMY2A ANXA1 ANXA11 ANXA2 ANXA4 ANXA5 ANXA7 AOC3 APEH APOD ARG1 ASAH1 ASPRV1 ATP5F1B AZGP1 BCHE BKGD BLMH BLTP2 BOD1L1 C3 C4A CALML3 CALML5 CAMK2D CAP1 CAPN1 CAPNS1 CAPNS2 CAPZA1 CAPZB CASP14 CAT CDA CDSN CELA3A CLIC1 CLU COL4A2 COPB2 CPA4 CPNE3 CREG1 CRIP1 CRYAB CST6 CSTA CSTB CTRC CTSA CTSB CTSC CTSD CTSG CTSV DAD1 DCD DCXR DDAH2 DDOST DDR1 DEFB118 DRC11 DSC1 DSC3 DSG1 DSP DTD1 ECM1 EEF1G EEF2 EIF6 EMILIN1 ENO1 ENO3 EPPK1 EVPL EXOSC10 FABP5 FBLN2 FGG FLG FLG2 FLNA FLNB FN1 FSCN1 GAPDH GBA1 GDI2 GDPD3 GGCT GGH GLRX GLUL GM2A GNPDA1 GNS GOT1 GPNMB GRN GSDMA GSN GSS GSTP1 H3C1 H3C15 H4C1 HAL HARS1 HBA2 HBB HEXB HFM1 HP HPX HRNR HSD17B4 HSP90AB1 HSPA2 HSPA5 HSPA8 HSPB1 HSPG2 HYOU1 IDE IDH1 IDS IFI30 IGLL5 IL36G IMPA2 IMPDH2 ITIH3 ITIH4 IVL JCHAIN JUP KLK10 KLK7 KPLCE KPRP KRT1 KRT10 KRT13 KRT14 KRT15 KRT16 KRT17 KRT2 KRT23 KRT25 KRT3 KRT31 KRT33A KRT33B KRT34 KRT36 KRT4 KRT5 KRT6A KRT6B KRT6C KRT72 KRT73 KRT75 KRT77 KRT78 KRT79 KRT80 KRT83 KRT84 KRT85 KRT86 KRT9 LACRT LAMA1 LAMB1 LAMC1 LAMP1 LAMP2 LCN1 LCN2 LDHA LGALS3 LGALS7 LGALSL LMNA LORICRIN LRRC15 LTBP1 LTF LYPLA1 LYZ MAN1A1 MDH2 ME1 MUCL1 MYH10 MYH14 MYH9 NACA NAGK NAXE NCCRP1 NCSTN NDST1 NEU2 NID1 NPEPPS NPM1 NUTF2 PAICS PC PCYOX1 PDCD6 PEBP1 PEPD PERP PFN1 PGK1 PGM2 PHB1 PIGR PIP PITHD1 PKM PKP1 PLBD1 PLEC PLS3 PNP POF1B PPARD PPIA PRCP PRDX1 PRDX2 PRDX6 PRELP PRR4 PRSS1 PRSS3 PSMA1 PSMA2 PSMA3 PSMA4 PSMA5 PSMA6 PSMA7 PSMB1 PSMB2 PSMB3 PSMB4 PSMB5 PSMB6 PSMB7 PURB RAB10 RAB33B RAB7A RACK1 RASSF8 RBP4 REXO2 RNASE7 RO60 RPN1 RPS16 S100A10 S100A11 S100A14 S100A16 S100A2 S100A4 S100A6 S100A7 S100A8 S100A9 SBSN SCGB1D2 SDR9C7 SERPINA1 SERPINA12 SERPINA3 SERPINB12 SERPINB13 SERPINB2 SERPINB3 SERPINB4 SERPINB5 SERPINB7 SERPINB8 SERPINC1 SERPINH1 SFN SKP2 SLK SLURP2 SNRPD3 SPRR2E SPTBN2 SSR1 SSR4 STS SYNGR2 SYPL1 TADA2B TAGLN2 TALDO1 TECR TF TGM1 TGM2 TGM3 TGM5 TINAGL1 TKT TMED10 TMED9 TMEM43 TMOD2 TOLLIP TPI1 TPM3 TPP1 TRAP1 TREX2 TTN TUBA4A TUBB2A TUFT1 TXN VCL VCP VDAC1 VDAC2 VIM VPS26A VSIG8 YOD1 YWHAZ ZG16 ZG16B

Column: mmc7.xlsx-Data_S6-Unnamed_5
Genes (41): ASIC1 ATP1B2 ATP1B3 B3GNT3 B4GALT3 CCDC126 CD69 CD70 CSF2RA ECE1 ENTPD3 ERMP1 ERVFRD-1 FAM151A FAM20B FBXO2 FCRL4 FOLH1 FUT6 FYTTD1 GGT5 GGT6 HEPACAM2 IL10RB KLRG1 LINGO2 LOC102724197 LRRC4C MAG MGAT1 MUC15 P2RX4 PACC1 PIEZO1 POFUT3 RSRC2 SELL SIGLEC5 SIGLEC8 TMEM248 WSCD2
